Gene lists read by software from the paper's tables and supplementary files (Rummagene). Names were converted to human gene symbols, whatever the organism studied; row order is not kept.

Genes (11): PLIN3, TNS3, LPP, HLA-B, STN1, FOXP1, BNC2, NEU1, HLA-DQA2, ZBTB10, CUX1
Column: ncomms12510.nxml--Gene
Caption: are previously reported (Supplementary Tables 8–12). The remaining 14 are novel BCC susceptibility loci (**Table 2**)  Fourteen novel loci reaching genome-wide significance in two-stage GWAS of BCCFOXP1BNC2LPPHLA-DQA2CUX1ZBTB10LINC00111PLIN3HLA-BTNS3NEU1OBFC1MIR3939CASC15

Paper: PMC4992160
